Source: Rummagene, which extracts columns of genes from supplementary tables. Genes are given as human symbols even where the study used another organism, and not in the table's order.

Genes (1499): A2M A4GALT ABCA1 ABCC12 ABCC3 ABHD16B ABHD8 ABR ABRACL ABTB3 ACBD5 ACOD1 ACP7 ACSF2 ACSS2 ACTB ACTRT3 ADA2 ADAM28 ADAM33 ADAMTS10 ADAMTS15 ADAMTS4 ADAMTSL4 ADAP2 ADARB2 ADCY4 ADCY5 ADCY8 ADGRB2 ADGRG5 ADRB1 ADRB2 AGAP1 AGBL4 AGER AIF1 AK4 AKAP6 AKNA AKR1D1 ALG3 ALKBH7 ALOX5 ALOX5AP ALPK2 AMER2 AMOTL2 ANAPC15 ANGPTL2 ANK1 ANKLE1 ANKRD13D ANKRD34A ANO8 ANXA11 ANXA2 AP1G2 AP2A1 AP5S1 APBB1 APBB2 APLP1 APOBEC3B APOE APRT AQP2 AQP6 ARAP3 ARFGEF3 ARHGAP10 ARHGAP15 ARHGAP23 ARHGAP24 ARHGAP25 ARHGAP30 ARHGAP45 ARHGAP5 ARHGDIB ARHGEF10L ARHGEF19 ARHGEF26 ARID3A ARID5A ARL10 ARL11 ARL4C ARMC10 ARMC2 ARMH1 ARPC4 ARRB1 ARRB2 ARRDC3 ARSJ ART3 ASB2 ASCL2 ASIC4 ASPNAT ATCAY ATF6 ATP1A2 ATP1B2 ATP6V1C2 ATP6V1E2 ATP6V1G3 ATXN7L1 AUTS2 AXL B3GNT3 B3GNT7 B3GNT9 B4GALT1 B4GALT4 BAALC BAG1 BAG3 BARHL1 BARHL2 BATF3 BCAN BCO2 BDNF BEST4 BHLHE40 BLNK BLOC1S1 BLOC1S6 BMERB1 BMF BMP1 BMP5 BMP7 BPIFB6 BRSK2 BST2 BTBD19 BTK C10orf90 C1QA C1QB C1QC C1QL1 C1QL3 C1QTNF1 C1RL C1orf122 C1orf198 C2CD2L C2orf72 C3 C4A C5AR1 CA13 CA2 CA4 CA6 CA8 CACNB3 CACNB4 CACNG2 CACNG4 CADM3 CALCR CALHM2 CALHM6 CAMK1 CAMK1G CAMKK2 CAPN2 CAPN3 CARMIL1 CARNS1 CASP1 CASP10 CASP7 CASP8 CASQ1 CASS4 CAV1 CBFA2T3 CBLN1 CCDC102A CCDC12 CCDC159 CCDC184 CCDC186 CCDC188 CCDC194 CCDC42 CCDC69 CCDC8 CCDC82 CCDC9 CCL2 CCL3L1 CCL5 CCL8 CCN1 CCN3 CCND1 CCND2 CCR1 CCR5 CCRL2 CD14 CD164L2 CD180 CD1E CD22 CD300LB CD34 CD40 CD53 CD68 CD80 CD86 CD9 CDC14A CDC37 CDC42EP1 CDC42EP2 CDH20 CDH23 CDH6 CDH7 CDK18 CDK5R2 CDKL2 CDKN1C CDO1 CDR2L CEBPA CEBPB CELF3 CELF4 CEMIP CER1 CERCAM CERKL CERS4 CERS6 CFAP161 CFAP69 CFD CHAC1 CHAD CHDH CHGB CHI3L2 CHIC2 CHL1 CHMP5 CHRNB1 CHRNB3 CHST10 CHST15 CHST2 CIB1 CIDEB CIRSR CISH CLCA2 CLCA4 CLCN2 CLDN11 CLDN19 CLEC5A CLIC4 CLMN CLRN2 CLSTN3 CLVS1 CLVS2 CMTM5 CMTM7 CNDP1 CNKSR3 CNN3 CNPY1 CNTN1 CNTN2 CNTN6 COL11A2 COL16A1 COL4A3 COL4A4 COPG1 CORO1A CORO1B COXFA4L2 CPEB1 CPED1 CPLX2 CPNE2 CPT1A CREB3 CREB3L2 CREB3L3 CREG2 CRIM1 CRMP1 CROCC2 CRYAB CSF1 CSF2RB CSK CSPG4 CSRP1 CST3 CTNND2 CTRC CTSC CTSZ CTU2 CWH43 CX3CR1 CYB5R1 CYBA CYP2R1 CYP46A1 CYP4V2 CYP7B1 CYTH4 CYTL1 DAAM2 DACT3 DAPK2 DAPP1 DAZAP1 DCHS1 DDA1 DDAH2 DDB2 DDIAS DDX11 DENND1C DENND2D DENND3 DENND4B DEPDC1B DERL3 DHDH DHRS3 DHX9 DIRAS2 DISP2 DKKL1 DLGAP3 DLL1 DMPK DNAH9 DNAJB1 DNAJC5B DNAJC6 DNASE2 DNM3 DNMT3A DOCK10 DOCK2 DOCK5 DOCK8 DOK1 DOP1B DPP6 DPY19L1 DPYSL5 DRAM1 DRC10 DTHD1 DTNBP1 DTX1 DUSP4 DUSP5 DUSP6 DUSP8 DYNLT4 DYRK2 E2F3 EBF1 EBI3 ECE1 EDIL3 EDN1 EDNRB EEF1A2 EEIG2 EEPD1 EFHD1 EFNA1 EFNB2 EGLN3 EGR1 EGR2 EGR4 EHBP1L1 EIF4A1 ELAPOR2 ELAVL1 ELAVL3 ELK3 ELL2 ELOVL1 EML1 EML2 EMX2 EN2 ENAH ENOX1 EOMES EPHA10 EPHA2 EPHA4 EPHX2 EPOR ERC2 ERMN ESRP2 ESRRA ESYT3 ETS2 ETV1 ETV2 EVA1C EVL F11R F3 FA2H FAAH FADS1 FAM110A FAM111B FAM135B FAM13A FAM151A FAM181B FAM20A FAM78A FAM91A1 FBLL1 FBLN2 FBN1 FBP1 FBXO17 FBXO24 FBXO41 FCER1G FCGR1A FCGRT FCHO1 FCHSD2 FEM1C FEN1 FERMT2 FES FEZ1 FGD2 FGF1 FGF12 FGFR1 FGR FHOD1 FJX1 FKBP2 FLNB FLOT1 FLRT2 FMN1 FMNL1 FMO4 FOLR1 FOS FOXO6 FREY1 FRMD4B FSCN1 FSTL5 FYB1 FYCO1 FYN FYRD1 FZD4 G0S2 G6PC2 GABBR2 GABRA1 GABRA6 GABRB2 GABRG2 GAL3ST1 GALNT10 GALNT13 GALNT18 GARNL3 GAS7 GATAD2A GBA1 GCA GCNT2 GDAP1L1 GDF10 GEMIN7 GFAP GFRA1 GHRH GIMAP2 GIMAP8 GJC2 GLCE GLI3 GLS2 GLTP GLYATL2 GNA15 GNAO1 GNAZ GNB4 GNG8 GNGT1 GPBAR1 GPD1 GPR108 GPR157 GPR158 GPR162 GPR17 GPR18 GPR22 GPR35 GPR37 GPR37L1 GPR62 GPR85 GPR87 GPR88 GPRC5B GPSM3 GRIA1 GRIA2 GRIA4 GRID1 GRIK1 GRIN2A GRINA GRK2 GRK7 GRM1 GRM3 GRM4 GRM5 GSG1L GSX1 GTF2I GTPBP3 GZMH H1-4 H2AC25 H2BC26 H2BC5 H6PD HAAO HACD4 HAPLN2 HAUS3 HAVCR2 HCK HCN2 HEATR9 HECA HECW1 HEPACAM HES5 HEXB HFE HGF HHEX HHIP HIP1 HIP1R HK2 HLX HMGCLL1 HMGN4 HNRNPUL1 HOXD1 HPCAL1 HPGD HPSE HS3ST2 HSPA8 HSPB1 HSPG2 HTR1F HTRA3 HYAL1 HYAL3 HYKK ICAM1 ICAM2 ICAM5 IER3 IER5 IER5L IFI30 IFI6 IFIH1 IFNGR1 IFNGR2 IFNL3 IFRD2 IFT27 IFT81 IGF1R IGSF21 IGSF9 IGSF9B IKBKE IKZF1 IL10 IL12RB1 IL17RA IL17RB IL1A IL1R2 IL1RAP IL21R IL27 IL34 IL4R IL6R IL6ST INA INAFM1 INHBA INKA2 INPP5D INPP5J INPPL1 IP6K3 IPO13 IQGAP2 IRAK2 IRF1 IRF2 IRF2BP2 IRF5 IRF9 IRX3 IRX6 ISYNA1 ITGA1 ITGA2B ITGA7 ITGAL ITGAM ITGB1 ITGB2 ITGB7 ITPRIPL2 IVD JAK3 JAKMIP2 JAM3 JPH4 JPT2 JRKL JUNB KANK2 KANK3 KBTBD12 KCNA7 KCNC3 KCND3 KCNIP4 KCNJ10 KCNJ3 KCNJ6 KCNJ9 KCNK1 KCNK12 KCNK13 KCNK3 KCNMA1 KCNS3 KCP KCTD11 KCTD12 KCTD8 KDM7A KDR KEAP1 KHDRBS3 KHNYN KIF1A KIF21B KIF5B KIF6 KLF15 KLF2 KLF3 KLHDC8A KLHL35 KMT2B LAG3 LAPTM5 LARP1B LARP6 LASP1 LAT2 LCA5L LCAT LCP2 LDAF1 LDLR LEMD1 LENG8 LFNG LGI1 LGI3 LGR4 LHFPL2 LHFPL3 LHX1 LIMCH1 LIMD2 LLGL2 LMF1 LMO1 LMO2 LOXL3 LPAR1 LPCAT2 LPIN3 LRATD2 LRCH4 LRFN5 LRIF1 LRIT1 LRMDA LRP4 LRRC25 LRRC3B LRRC71 LRRC75B LRRC8E LRRIQ1 LRRK1 LRRK2 LRRN3 LSP1 LTB4R LTB4R2 LTC4S LURAP1L LXN LY75 LY86 LYL1 LYN MAB21L1 MACF1 MAF MAFF MAFG MAG MAL MALT1 MAML1 MAP1S MAP3K14 MAP3K5 MAP3K6 MAP3K9 MAP6D1 MAPT MARCHF10 MARCHF9 MARCKS MARCKSL1 MAST1 MAST3 MAST4 MAT2B MATK MBOAT7 MBP MC4R MCAM MCOLN2 MCTP1 ME3 MECOM MED11 MED18 MED24 MED6 MED7 MEF2D MEGF11 MEPE MERTK MFAP4 MFNG MGAT1 MGST1 MICALL1 MILR1 MMP12 MMP14 MMP28 MMP9 MOB3B MOG MOSPD3 MPEG1 MPL MPV17L2 MR1 MRC2 MRPL12 MRPL34 MRPL4 MRPL51 MRPL52 MRPS28 MS4A7 MSGN1 MSX1 MT1A MT1X MTMR4 MTSS2 MX2 MXD3 MYC MYCL MYO10 MYO1D MYO1F MYOM1 N4BP2 N4BP3 NAAA NAB2 NABP1 NAMPT NANOS3 NAP1L5 NAPA NAPSA NAV3 NBEAL2 NCAM1 NCAPD2 NCF1 NCF2 NCF4 NCKAP1L NDRG1 NDRG4 NDUFS2 NECAP2 NEFL NEO1 NETO1 NEU3 NEU4 NEURL1 NEUROD1 NFAM1 NFKBIA NFKBIE NFYA NINJ1 NIPAL4 NKD1 NKX2-2 NKX6-2 NLRP3 NOD2 NOG NOS1 NPAS4 NPEPL1 NPL NPPC NPSR1 NQO2 NR1H3 NRBP2 NRG4 NRGN NRM NRN1 NRP1 NRP2 NRROS NRXN1 NRXN2 NTN1 NTN5 NTNG1 NTRK2 NTRK3 NUMA1 NUP210L NYAP1 NYAP2 OARD1 OAS1 OCEL1 OCSTAMP OGFRL1 OLFM3 OLIG1 OLIG2 OPALIN OPRL1 OPRM1 ORAI2 OSBPL11 OSBPL3 OTOS OTULINL P2RX7 P2RY11 P2RY12 P2RY2 P3H3 P3R3URF PACS1 PACSIN3 PAF1 PAK2 PAK5 PALD1 PALM2AKAP2 PAMR1 PARD3 PARD6G PARP12 PAX3 PAX6 PBX2 PCDH1 PCDH7 PCLO PCSK2 PCSK6 PCYT2 PDE10A PDE3A PDGFA PDGFB PDGFRA PDGFRB PDGFRL PDXK PEX11G PFKFB4 PFKL PHACTR3 PHF2 PHKG1 PHLDA2 PHLDB1 PHYHIP PIANP PICK1 PIEZO1 PIGR PIGS PIK3CD PIK3CG PIK3R5 PIM3 PIP4K2B PITPNM1 PLA2G4E PLAU PLAUR PLB1 PLCB2 PLCG2 PLCL1 PLCL2 PLCXD3 PLEKHA1 PLEKHA2 PLEKHA6 PLEKHB1 PLEKHF1 PLEKHG2 PLEKHG3 PLEKHG6 PLEKHH1 PLEKHO1 PLK2 PLLP PLP1 PLP2 PLPP2 PLPP7 PLPPR2 PLPPR3 PLPPR4 PLSCR1 PLTP PLVAP PLXNB1 PLXNB3 PLXNC1 PLXND1 PMAIP1 PMEPA1 PML POLN POLR2H POPDC2 POU2AF3 POU3F1 POU3F3 PPARG PPARGC1B PPFIA2 PPFIA4 PPP1R14A PPP1R16B PPP1R18 PPP1R35 PPP1R3B PPP2R2B PPP2R2C PRCP PRDM1 PREX1 PRKAG2 PRKAR1A PRKCB PRKCD PRKCQ PRKG2 PRMT2IP PRND PRR13 PRR16 PRR5L PRRC2A PRSS22 PSD PSMB8 PSMD2 PSPN PTCHD4 PTGER2 PTGS1 PTMA PTPN18 PTPN6 PTPN9 PTPRJ PTPRM PTPRS PTPRZ1 PUF60 PWWP2B PYCARD QDPR RAB15 RAB20 RAB32 RAB36 RAB3D RAD51AP2 RADIL RAMP2 RAP2B RARG RASGRF1 RASGRF2 RASGRP1 RASGRP4 RASL11A RASSF10 RBIS RBMS2 RCSD1 REC8 RECK REL RELB RELN RFX1 RGR RGS1 RGS10 RGS12 RGS14 RGS18 RGS19 RGS8 RHBDF2 RHEBL1 RHOBTB3 RHOQ RILP RIMS1 RIN2 RIPK3 RNASE4 RNF138 RNF166 RNF19A RNF217 RNF220 RPH3A RPL10A RPP25 RPS3 RPS6KL1 RRAGD RRAS RRM2B RSPH14 RTN4RL2 RUNDC3B RUNX1T1 RXFP4 S100A1 S100A4 S1PR5 SACK1D SALL3 SAP25 SAPCD1 SASH3 SCAF1 SCAMP5 SCARB1 SCARF1 SCD5 SCG5 SCIMP SCIN SCN1A SCN2A SCN2B SCOC SCRN3 SDC3 SDCBP2 SEC14L5 SEC16B SEC61A1 SEL1L3 SEMA4A SEMA4C SEPTIN10 SEPTIN11 SERPINB1 SERPINB9 SERPIND1 SERPINF1 SERPINF2 SERPINH1 SERTAD1 SERTAD2 SESN2 SEZ6L2 SH2B3 SH2D3A SH2D3C SH2D4B SH3BGRL3 SH3BP2 SH3BP4 SH3D19 SH3TC1 SH3TC2 SHD SHISA4 SHISA9 SHMT1 SHROOM4 SIAE SIAH1 SIDT1 SIGLEC1 SIRPB2 SIX5 SKI SLAMF1 SLBP SLC11A1 SLC12A4 SLC15A3 SLC16A11 SLC16A13 SLC16A9 SLC17A7 SLC1A2 SLC1A5 SLC22A23 SLC29A3 SLC2A5 SLC35E4 SLC35G2 SLC37A2 SLC38A7 SLC38A9 SLC39A8 SLC46A2 SLC49A3 SLC4A7 SLC60A1 SLC6A1 SLC6A15 SLC6A17 SLC6A9 SLC7A14 SLC7A8 SLC8A3 SLC8B1 SLC9A5 SLCO4A1 SLITRK1 SLITRK2 SLPI SMAD3 SMAD6 SMAP2 SMIM33 SMIM5 SMPDL3A SNAP25 SNAP47 SNAP91 SNAPC1 SNCA SNCB SNORC SNTG1 SNX10 SNX20 SNX33 SORT1 SOWAHB SOWAHD SOX10 SOX11 SOX21 SOX5 SOX8 SP3 SPA17 SPATA2 SPATS2 SPECC1 SPG11 SPG7 SPHKAP SPI1 SPOCK2 SPON1 SPRY4 SPSB1 SPTB SPTBN2 SQOR SRCIN1 SREBF1 SRGN SS18L2 SSBP4 SSR2 SSTR2 ST18 ST3GAL1 ST6GAL1 ST6GAL2 ST6GALNAC4 ST8SIA3 STAB1 STAT3 STAT6 STMN1 STMN2 STMN4 STOML1 STRADA STRN4 STX11 STX1B STXBP6 SULF2 SULT4A1 SUSD1 SUSD3 SV2B SVEP1 SYK SYN2 SYNPR SYT11 SYT17 SYT3 TAFA4 TAGAP TAGLN3 TAL1 TAP1 TBL2 TCEA2 TDRD1 TEAD1 TEAD2 TEAD3 TEFM TEKT1 TENT5A TENT5B TEX12 TF TFEB TGFB1 TGFB2 TGFBI TGFBR2 TGIF1 THBS2 THEMIS2 THY1 TIAM1 TICAM1 TIFAB TIMMDC1 TINAGL1 TIPE2 TLCD2 TLE1 TLL1 TLR2 TLR3 TLR4 TLR6 TM4SF1 TMC6 TMC7 TMCC2 TMCO6 TMEM106A TMEM106C TMEM117 TMEM125 TMEM132A TMEM132C TMEM132D TMEM135 TMEM144 TMEM176A TMEM178A TMEM205 TMEM208 TMEM229A TMEM232 TMEM243 TMEM266 TMEM272 TMEM273 TMEM35A TMEM52B TMEM86A TMEM98 TMSB10 TNF TNFAIP8 TNFRSF11A TNFRSF13C TNFRSF17 TNFSF13 TNFSF13B TNFSF15 TNFSF8 TNFSF9 TNNI2 TNS2 TOB2 TOE1 TOP6BL TOX TOX3 TP53I11 TPD52L2 TPPP TPST2 TRABD2B TRAF1 TRAF3IP3 TRAIP TRAK1 TREM2 TRHDE TRIB1 TRIM22 TRIM38 TRIM39 TRIM41 TRIM67 TRIM7 TRIM72 TRIP10 TRMT9B TRNP1 TRNT1 TRPM2 TRPM3 TRPV2 TSC22D4 TSPAN31 TTC9 TTF2 TTI1 TTLL7 TTYH2 TUBA4A TUBB2B TUBB4A TUFT1 TULP2 TXLNB TXNIP UACA UBA7 UBASH3B UBD UBE2L6 UCHL1 UGT8 ULK4 UNC13C URM1 USHBP1 USP1 USP2 USPL1 UTRN VAT1L VAV1 VAV3 VCAM1 VDR VEZF1 VIPR1 VSIG4 VSIR VSNL1 VSTM2B VWA1 WDFY4 WDR25 WDR36 WDR81 WDR82 WNT2 WNT6 WNT7A WNT9A WSCD1 WWC1 YPEL2 YRDC ZBP1 ZBTB16 ZBTB38 ZBTB46 ZC3H12D ZDHHC22 ZFP36L1 ZFPM1 ZFR2 ZIC1 ZIC2 ZIC4 ZIC5 ZKSCAN1 ZMYND15 ZNF174 ZNF217 ZNF296 ZNF385A ZNF385D ZNF503 ZNF536 ZNF579 ZNF638 ZNF703 ZSWIM5 ZSWIM6
Column: 12915_2025_2263_MOESM5_ESM.xlsx-Table_S2-Unnamed_8

Paper: PMC12150449
